Source: Rummagene, which extracts columns of genes from supplementary tables. Genes are given as human symbols even where the study used another organism, and not in the table's order.

Genes (17): KISS1R MAP2K4 DCC HUNK BRMS1 DRG1 DLC1 CD44 CD82 KLF17 AKAP12 KDM1A MAP2K7 ARHGDIB RRM1 PEBP1 GPR68
Column: v1.xml-Table_1-Metastasis_suppressor

Paper: PMC3053584
